Paper: PMC10276391
Gene lists read by software from the paper's tables and supplementary files (Rummagene). Names were converted to human gene symbols, whatever the organism studied; row order is not kept.

Column: 40246_2023_499_MOESM1_ESM.pdf-11-Gene
Caption: dementia. Essential clinical and genetic characteristics of all 60 patients are shown in Table **1**  Additional file 1. Additional clinical, laboratory and genetic information
Genes (45): AARD, ABCA1, ABCA7, ABCC6, ABCD4, ABI3, ABI3BP, ACAD10, ACE, ACOX2, ADAM10, ADAM18, ADAMTS1, ADAMTS4, ADM5, AHNAK, AKAP9, AKNAD1, AKR1C2, ALDH16A1, ALG1, ALPL, ALS2, AMH, ANG, ANGPTL3, ANGPTL7, ANK3, ANKRD27, ANKRD53, ANO7, ANXA5, APLP1, APOB, APOE, APP, ARAP2, ARHGAP1, ARHGAP31, ARHGEF11, ARPC1B, ART3, ASB13, ASCC1, GET3

Column: 40246_2023_499_MOESM1_ESM.pdf-11-Gene_1
Caption: dementia. Essential clinical and genetic characteristics of all 60 patients are shown in Table **1**  Additional file 1. Additional clinical, laboratory and genetic information
Genes (45): ASRGL1, ASXL3, ATG4D, ATXN1, ATXN2, B4GALNT4, BACE1, BANK1, BCAN, BCKDK, BCL2L11, BEND3, BEND4, BICD2, BID, BIN1, BLOC1S3, BOLL, BRCA2, BRD4, BRME1, BUD13, C17orf78, C22orf39, C5, C9orf72, CAMKMT, CAPZA3, CARF, CASP10, CASP7, CASS4, CATSPERG, CC2D2B, CCDC122, CCDC178, CCDC18, CCDC28B, CCNF, CCNYL1, CD2AP, DORIP1, ERICH3, ITPRID1, TSPOAP1

Column: 40246_2023_499_MOESM1_ESM.pdf-12-Gene
Caption: dementia. Essential clinical and genetic characteristics of all 60 patients are shown in Table **1**  Additional file 1. Additional clinical, laboratory and genetic information
Genes (46): CD300C, CD33, CD84, CDCA7L, CDCP2, CDH8, CELF1, CELF2, CELSR1, CENPQ, CEP290, CEP72, CES3, CHCHD10, CHMP2B, CHRNA3, CHRNA4, CHRNB4, CHTF18, CIC, CLCN1, CLDN7, CLIC5, CLU, COBL, COG4, COL15A1, COQ4, CORO2B, CPA1, CPSF6, CPVL, CR1, CRBN, CRYZ, CSF1R, CTSC, CUBN, CX3CR1, CYB561A3, CYB5R4, DAAM2, DAO, DAZ1, DAZ2, DAZ3

Column: 40246_2023_499_MOESM1_ESM.pdf-12-Gene_1
Caption: dementia. Essential clinical and genetic characteristics of all 60 patients are shown in Table **1**  Additional file 1. Additional clinical, laboratory and genetic information
Genes (46): DAZAP1, DCTN1, DEF6, DEFB125, DENND4A, DHRS11, DLEC1, DNAH14, DNAJC10, DNASE1, DNM1, DOC2A, DOCK4, DOK5, DPP6, DSG2, DTNA, DTYMK, DUSP19, DVL2, DYSF, ECM2, ECSIT, EGFL7, EIF2A, EIF3K, EIF3L, ELAVL1, ELAVL2, ELAVL3, ELAVL4, ELL, ELP3, ENO3, ENOX1, EPHA1, EPHA4, ERBB4, ERLIN2, EWSR1, EXOSC5, F2RL1, FAM124A, FAM171A2, FAM184A, RETREG2

Column: 40246_2023_499_MOESM1_ESM.pdf-13-Gene
Caption: dementia. Essential clinical and genetic characteristics of all 60 patients are shown in Table **1**  Additional file 1. Additional clinical, laboratory and genetic information
Genes (44): FAM217A, FAM47E, FARP2, FBP1, FERMT2, FFAR1, FIG4, FN1, FOXG1, FOXK1, FOXRED1, FRMPD2, FSCN3, FUS, FUT5, G3BP1, GABBR2, GALR3, GANAB, GAS2L3, GAS6, GCDH, GCFC2, GIMAP2, GJB7, GK2, GLE1, GLIS3, GPAA1, GPATCH1, GPR63, GRID2IP, GTSE1, HACL1, HDGFL2, HELLS, HELZ2, HERC3, HFE, HID1, HLA-B, HLA-DOA, MINDY4, TASOR

Column: 40246_2023_499_MOESM1_ESM.pdf-13-Gene_1
Caption: dementia. Essential clinical and genetic characteristics of all 60 patients are shown in Table **1**  Additional file 1. Additional clinical, laboratory and genetic information
Genes (44): DELE1, HLA-DQA1, HLA-DRB1, HLA-DRB5, HMOX1, HNRNPA0, HNRNPA1, HNRNPA2B1, HNRNPM, HOXC11, HTR3A, HTR3E, ICAM3, IFT140, IGF2BP2, IGF2BP3, IGLL5, INPP5D, IQCK, IQGAP1, ISYNA1, ITGA8, IVNS1ABP, JAG2, JMJD4, JPH2, KANSL1, KANSL1L, KANSL3, KBTBD12, KCNK13, KCTD13, KCTD21, KHK, KIF19, KIF24, KMT2E, KPRP, KRT15, KRT86, KRTAP4-3, L3MBTL1, L3MBTL2, LAMC3

Column: 40246_2023_499_MOESM1_ESM.pdf-14-Gene
Caption: dementia. Essential clinical and genetic characteristics of all 60 patients are shown in Table **1**  Additional file 1. Additional clinical, laboratory and genetic information
Genes (44): LRRC40, LRRK2, LRRN4CL, LTBP4, LYG1, MAGI2, MAMDC4, MAOB, MAPK8IP3, MAPT, MATR3, MC1R, MCM8, MED16, MEF2C, MMP20, MMP21, MPEG1, MROH2B, MROH9, MRPL10, MRPL46, MRPS7, MS4A4A, MS4A6A, MS4A6E, MSH3, MSI2, MTHFD1, MTMR11, MTO1, MUC17, MYH9, MYO1C, MYO3B, MYO5C, MYO7B, MYRF, MYT1L, NANS, NAT2, NDUFB7, NEFH, NEK1

Column: 40246_2023_499_MOESM1_ESM.pdf-14-Gene_1
Caption: dementia. Essential clinical and genetic characteristics of all 60 patients are shown in Table **1**  Additional file 1. Additional clinical, laboratory and genetic information
Genes (46): GRN, NFX1, NID2, NLN, NME8, NOL8, NOSIP, NOTCH3, NPC1, NQO1, NRXN3, NUAK2, NUDT12, NUDT8, OAZ3, OBSCN, OGDH, OPTN, OR10G8, OR13C4, OR2K2, OR2M7, OR4S1, OR51I2, OR52N1, OR56B1, OR8G5, OXNAD1, P2RY13, PACS2, PAQR8, PAX2, PCDHGA5, PCK2, PCSK9, PDCD4, PDE12, PDGFRL, PEX5, PEX5L, PFN1, PGA5, PGAP3, PGLYRP4, PHF11, PHF23

Column: 40246_2023_499_MOESM1_ESM.pdf-15-Gene
Caption: dementia. Essential clinical and genetic characteristics of all 60 patients are shown in Table **1**  Additional file 1. Additional clinical, laboratory and genetic information
Genes (46): PHGDH, PHIP, PICALM, PIGU, PIP5K1C, PLA2G4D, PLAU, PLCG2, PLCL1, PLD3, PLD4, PLEKHB2, PLEKHG4, PLXNA4, POLR3B, PON1, PON2, PON3, POU6F1, PPARGC1A, PPP1R14A, PPP1R18, PRAM1, PREX1, PRKAR1B, PRPH, PSEN1, PSEN2, PSIP1, PSMB4, PSMC3, PSMD2, PSTPIP1, PTK2B, PTPN7, PTPRH, PTPRR, QKI, QPCT, QRICH2, QRSL1, RAB38, RALYL, RARS1, RBM12B, SAXO4

Column: 40246_2023_499_MOESM1_ESM.pdf-15-Gene_1
Caption: dementia. Essential clinical and genetic characteristics of all 60 patients are shown in Table **1**  Additional file 1. Additional clinical, laboratory and genetic information
Genes (46): PTBP3, RBFOX2, RBM14, RBM4, RBM41, RBM4B, RBM5, RBM6, RBMS1, RBMS2, RBPMS, REL, REM1, RIC8A, RIN3, RIPK2, RPL36AL, RPS16, RUSC2, SCAPER, SCFD1, SCN4A, SDCCAG8, SEL1L3, SEPTIN10, SERAC1, SETD1B, SETX, SIDT1, SIGMAR1, SIRPB1, SKIDA1, SLC15A5, SLC22A8, SLC24A1, SLC24A3, SLC24A4, SLC2A5, SLC3A2, SLC44A4, SLC52A1, SMAD3, SMCR8, SMPDL3A, SNED1, SNRPA

Column: 40246_2023_499_MOESM1_ESM.pdf-16-Gene
Caption: dementia. Essential clinical and genetic characteristics of all 60 patients are shown in Table **1**  Additional file 1. Additional clinical, laboratory and genetic information
Genes (46): DENND2B, KMT5B, SNRPB2, SNX8, SOD1, SORCS2, SORL1, SPAST, SPATA6, SPATA7, SPEN, SPG11, SPHK2, SPTB, SQSTM1, SS18L1, ST6GAL2, STAB1, STARD7, STK38L, STT3A, TAF15, TARBP1, TARDBP, TAS1R3, TBK1, TBL2, TCOF1, TET3, TFDP2, THNSL1, TIA1, TM2D3, TMEM106B, TMEM132A, TMEM134, TMEM232, TMEM253, TMEM38A, TMIGD2, TP53, TPRG1L, TREM2, TRIM56, TRMT1, TRPC4AP

Column: 40246_2023_499_MOESM1_ESM.pdf-16-Gene_1
Caption: dementia. Essential clinical and genetic characteristics of all 60 patients are shown in Table **1**  Additional file 1. Additional clinical, laboratory and genetic information
Genes (46): TRPV2, TSTD2, TTC3, TTC36, TTN, TUBA4A, TULP1, TVP23B, UBAP2, UBE2O, UBQLN2, UBR4, UBXN2A, UFL1, ULK2, ULK4, UNC13A, UNC5C, USP32, VAPB, VCP, VEGFA, VIPR1, VKORC1, VPS13C, WDR11, WDR73, WDR76, WDR87, WDTC1, XRCC1, XRCC3, ZBTB4, ZC3HAV1, ZCWPW1, ZDHHC3, ZHX2, ZNF135, ZNF169, ZNF180, ZNF333, ZNF366, ZNF467, ZNF528, ZNF571, ZNF576

Column: 40246_2023_Article_499.pdf-3-Gene
Genes (10): ABCA7, APOE, APP, BACE1, DCTN1, MAPK8IP3, MAPT, PSEN1, TREM2, VPS13C

Column: 40246_2023_Article_499.pdf-4-Gene
Genes (7): APOE, APP, DCTN1, LRRK2, MAPK8IP3, PSEN1, TREM2

Column: 40246_2023_Article_499.pdf-5-Gene
Genes (7): APOE, DCTN1, GRN, LRRK2, SORL1, TBK1, VPS13C

Column: 40246_2023_Article_499.nxml--Gene
Caption: dementia. Essential clinical and genetic characteristics of all 60 patients are shown in Table **1**  Basic clinical and genetic characteristics of all 60 EOD patientsPSEN1MAPTRisk modifierAPOEBACE1UnknownDCTN1APPABCA7LRRK2MAPK8IP3TREM2VPS13CSORL1TBK1PGRN
Genes (13): APOE, APP, BACE1, DCTN1, GRN, LRRK2, MAPK8IP3, MAPT, PSEN1, SORL1, TBK1, TREM2, VPS13C
